Gene lists read by software from the paper's tables and supplementary files (Rummagene). Names were converted to human gene symbols, whatever the organism studied; row order is not kept.

Genes (75): PTDSS1 IDS CATSPERG MAGED1 KCNK10 DIP2A ADGRV1 GRID1 CAMSAP1 PROM2 GIT2 GAD2 OR5D14 TBCCD1 RELN PDE1C UPK1A SLC35A4 JADE1 PIK3CA ANKRD17 UNC80 H2BW1 GJA8 GOT1 HHIPL2 KLHL14 ERBB4 SLC5A4 FAM171A2 PDIK1L ZFHX2 TBC1D10C COL24A1 TBCK KCNJ4 CNKSR1 TUBGCP6 SLC34A2 RYR3 TMEM185B COL8A2 MORC1 ZBTB49 FBXL17 TRPA1 SHKBP1 PLIN4 TP53 GRM6 MTOR MYOM3 GRAMD1A SIN3B PTH2R RXFP2 TGFBI IRAK3 BICD2 ZNF787 VWC2 USP27X EGFR DLGAP5 CNGA2 NEK5 NEMF LAMA5 FBXO47 PCLO CFAP65 RRAD RAB3IL1 TOPAZ1 IGF2R
Column: Table_3.XLSX-C1904970-Unnamed_1
Caption: the variant compared between tumor samples and WBC samples were kept for further analysis (**Supplementary Table 3**)  Click here for additional data file

Genes (316): ZNF540 KHDRBS2 ABCC11 WASHC4 RAD21 TP53 RAB32 LYST GLI1 TRAPPC8 MPZL1 DLGAP5 NOS1 SLC4A10 KIF2A ITGAM MFN2 HECTD4 ZMAT4 GRB14 CAMTA1 KALRN TRPM2 RALGDS CDH23 RAI1 RFX1 OR9A4 OR14A16 ARL14EP OR13C4 COL6A6 SEM1 PTPRD SPTA1 BPHL OVCH1 FPR2 NBN NLRP11 PDCD7 ZNF616 PCDHGC4 GIMAP8 NEURL4 ADAMTS8 MYLK3 IRS4 KCNU1 ASB2 AR ZNF507 TDRD9 SLC25A2 SCN2A MYH4 H2BW1 GPR142 POU3F3 LRRC7 ADGRB3 DNM3 CORO2B MMP2 HEY2 LCE1C NRP1 TNS1 DHX8 MYT1L CHRNA3 CFAP210 CACNG8 GRM4 ITGA11 PRPS1L1 APOB USP15 ZNF585B PTPRN2 JARID2 PEBP4 CD207 TRPC5 UBA6 IL2RB FTMT SLC7A9 SULT1B1 LILRB5 OR5A1 LYPLA1 CYP26B1 SEC23A PLXNA4 FER1L6 SLCO1B1 PAPSS1 RAB11FIP1 VSTM2A CXCL12 MUC16 NPPC DDX1 SDS PLD3 KCNV1 ST8SIA3 MYBPC3 NACA NLGN1 MNDA LRTM3 CUX1 ADGRA2 RCOR2 ALOX15B SPOCK1 SLIT2 USP13 ITGAX ITIH4 CLDN17 SNX33 PITPNM1 BPIFB3 PGF CDC14B PRDM5 TCIRG1 FBH1 ASXL3 PHYKPL AIDA NLRP13 TAS2R5 KRABD2 SIGLEC8 TCHHL1 CD226 RHBDF1 SAMD9L RBL2 CACNA2D1 AMER3 OR5D13 USP28 FSCB SPHKAP UNC13B FSIP2 ZNF215 COX6C LRP2 CAGE1 GATA5 FCRL3 CREBBP KDM5C LYPD1 SHANK3 STON2 ANO3 FLNB VIT TAS2R60 CMTR1 RRM2 NLRP14 ZNF502 HS3ST5 ZNF772 TPX2 GPR78 ARL6IP1 RTL1 OR2L8 NFE2 POM121L2 CCDC88B SRPX TACC1 KIFC3 NAV3 ZNF8 STK11 CACNG3 LRP1B SLC35A4 POLE UNC5D PTPN14 ZNF75D KLF5 HSPA12A MEGF11 BUB1B CPXCR1 HYOU1 SIPA1L3 KRIT1 ANK2 OR6Y1 CFAP52 CSMD3 PCLO RECK SYDE2 RBM10 FAM135B PPFIA2 ZMYND12 MTHFD1 DNAH3 SGTA EGR4 STRN3 MYRF H3C4 RIMS2 OR52R1 JAKMIP3 MOGAT3 ZNF652 EPDR1 PREX2 CCDC63 ARHGAP36 WDR19 EVC2 SAMD9 COL15A1 CHRNA4 HELLS PPP1R9A GPR158 FRZB ADGB GRIK4 EXOC4 RPL34 U2SURP LPAR3 TGM2 AASDH TENM4 BRD8 KEL KNDC1 NIFK OCSTAMP TECPR1 ASB5 HTR5A VWA1 LARGE1 DRP2 CIC CLCN1 NHS SIAE INPP4B RP1L1 CACNA2D3 PNPLA5 DCDC2B CNGA2 SPARCL1 ASPDH ARHGEF40 ABLIM3 CCDC28A CYP2C9 SHKBP1 PKHD1 TMTC4 FAT4 CLRN1 LRRC63 ZFTRAF1 ACSL4 KIAA1549 NR2E1 PPIL2 ABTB3 DROSHA PHACTR3 NOL6 UAP1 FAT1 POU3F4 LETM1 CFAP77 TSPAN18 PDGFRA MAPK8IP1 ZNF407 PRSS55 PRLR ZNF804B MAP1A BCORL1 DUSP21 POP4 CENPC MAGEB4 FPGT-TNNI3K TNR RARB CD96 BLTP2 NREP ZKSCAN2 CCDC171 NTRK3 CDH13
Column: Table_3.XLSX-C1904971-Unnamed_1
Caption: the variant compared between tumor samples and WBC samples were kept for further analysis (**Supplementary Table 3**)  Click here for additional data file

Genes (48): TRPA1 TMEM204 RIMKLA EPRS1 GRM6 TRRAP TAOK1 ADAMTS20 SAXO5 OR2AK2 TMPPE OR8B4 TRPM8 COL9A2 TSKU CPT1C CDH9 ERICH3 GLI3 NAPG DNAH6 MECOM CEP120 G3BP1 KEAP1 KIF13A TRAF3IP3 CLCN4 NOP58 HK3 GKN1 CIT HOXC13 SNX8 INHBE ITGA7 GNAT1 EPOP DISP3 RELL1 RHOH ADTRP GABBR2 ADGRL4 ABCA13 BEND2 MAGED1 EGFR
Column: Table_3.XLSX-C1904972-Unnamed_1
Caption: the variant compared between tumor samples and WBC samples were kept for further analysis (**Supplementary Table 3**)  Click here for additional data file

Genes (202): PDPK1 SLAMF1 TEX13A G6PC3 MAP10 POF1B COL24A1 MUC16 SPTBN4 CSF2 TFPI2 MC3R MUCL3 APOB ZNF143 PRRG3 ALG13 PI4KA ARID1A CFAP54 UVSSA MAFA NCOR1 FAM81B FAT1 PREX1 ZCCHC8 SUPT6H MYF5 PKN2 DDX4 RASD1 CNTN5 EGFR ZNF684 ZNF681 MCM9 AKAP9 CTDP1 ZNF121 ARVCF DSG3 MST1R SMG8 RXRG DCLRE1A GNA15 SLC22A31 FAT4 CPAP MDM2 GAS7 KLF5 GPR50 URB1 ZNF292 ZNF865 AHNAK LMO7 ATAD2B PDE1A OR2V2 ZNF543 CD70 CACNA1H GTF3C1 ADAMTS18 SLC26A9 SYT3 KSR2 OAS1 VWA2 GABRG1 WASF1 GGCT NUP107 SF3B2 TPR NUMA1 ATP2B4 RND2 MYBPC3 PHLDB2 CHRM1 MARCO ZNF560 GLI1 CIMIP2B CASC3 WAC POLR2G COL9A2 UFC1 ASB10 ANKRD13D ANAPC7 COL15A1 KNTC1 GRAMD1A CD180 EGF FGD2 NCOA6 CDC42BPA JUND INTS5 ARPP21 EPHA8 CFAP184 BIRC6 MCC PHC1 TPD52L1 CNTN3 TTC21A ABCA13 EYS RELT SNCB DST PPARGC1A GARIN5B MARF1 COCH PIGL LUC7L3 RAB36 MEGF6 POLH ERCC6L2 TMEM131 WDFY3 SLC26A4 KIF6 DMRT1 SFMBT2 GPAM KIDINS220 MOV10 NTHL1 TM7SF3 ALKBH7 RIMKLB MCM3AP CHRNA6 BRINP3 AKAP8L SLC7A6OS MTFR1L FGF21 SLFN12L HIVEP1 CTNNB1 CAST TRIM36 POFUT4 MS4A4A ARHGAP5 CNTROB GRHL2 LY6G6D UBXN1 ZFP1 FAT2 ERCC2 ADAMTS2 WNK1 NDUFAF7 GIMAP8 ZNF404 RUBCN LAP3 TRAM2 XYLT1 AEBP1 PIGS CPPED1 NRF1 CPD OR9Q1 CSNK2B CPLANE1 NOTCH2 MBOAT7 IL27RA MKLN1 MYSM1 EIF4A1 KATNIP XAF1 MRGPRX2 PRSS35 TLE5 DCANP1 CFAP70 COLGALT2 ZSCAN9 UMPS ALKBH6 MED14 TNKS2 FASTKD3
Column: Table_3.XLSX-C1904973-Unnamed_1
Caption: the variant compared between tumor samples and WBC samples were kept for further analysis (**Supplementary Table 3**)  Click here for additional data file

Genes (450): CCL23 ABCG2 ZBTB10 SCN10A MUC16 ADAM8 PCDHGA7 CARMIL2 C17orf100 KAT2B CTNNA2 ZNF182 EPOP MTERF1 AJUBA RAB7A SOD3 ACSM4 KMT2A MYO10 TAAR8 UBE2D1 FADS1 ADGRD1 STAMBP SLC25A47 GRIN2A GPR179 ANO8 U2SURP ADAM29 NR2C2AP POFUT3 GRM3 CLCN7 ITIH2 VPS37D OXR1 LMOD3 SLC25A25 KCNN4 CACNA1D PCGF2 DDX25 SDK2 BARHL1 FAM170B CHD2 ZNF445 BOD1L1 USE1 BIRC5 CCDC60 PARP1 NUP58 DNAH8 GABBR2 MYLK TRPV4 AVPR1A PPM1A PELP1 DRC5 DNMT3B KRT73 HEYL NPBWR2 SPTAN1 FUT9 PRKCSH TAS2R41 PCDHB4 WWC2 PIPOX DMXL1 CACNA1G IRAK3 MAPK12 RFX7 GRID2 SIGLEC9 CDH7 UGT2B4 USP9X ANO1 MUC3A ANKLE2 FSIP2 IL22RA1 SLC12A3 ADCY6 CLCA2 SCUBE3 ZSWIM5 RETNLB KIF23 WDR24 FAF1 RAB11FIP4 PAX4 KREMEN2 CEP250 CROT ROS1 IMMP2L METAP1 CDCA5 MAPK10 ALPK3 ZNF681 PLEKHM2 LRP1 SLC52A1 WWP1 LAMB3 CNOT12 TESK1 SNX17 VAV3 ARNT2 CGN RMDN2 HMGXB4 FMNL3 ZIC4 CFAP54 TAF1 TRPM7 MYO1G PRRC2C ERN1 BDNF PHF7 GLIPR2 TCP11 VWA2 ENPP2 KAT8 PTH2R R3HDM1 MSN LYST ZNF699 ARHGEF11 GLA ADO TMEM109 MYT1L XRN1 EIF4E1B TTN PLK1 NXN PDGFRA NID1 DSP CRYGN PRPF8 TNK2 PINX1 TNFAIP2 PCDH10 TBC1D2 VPS35L SYNE2 MEP1B ECPAS PCDH17 MMP26 POLR2A LY9 HECTD4 CHRNE COL22A1 NBAS CHML WDPCP SCN2A NID2 PRMT7 PRDM1 LRRC34 PCOLCE2 PCDHGA11 VWA3B TMEM132D CEP131 POLA2 SALL3 L3MBTL1 ZNF415 MYH2 TMEM39B CPSF7 ASPH OBSCN FARP2 GRM7 AURKA STAR MAST4 ZNF83 NEB FOXN1 IFNAR2 MGAT4B ADAM30 PODXL PDLIM2 TP53 RPS25 HASPIN ITPRID1 GLYCTK ST18 INTS1 NOS2 ZNF597 ZNF662 RAB44 RXRB FLNC KLHL28 ARFGEF3 ABCG1 OSBPL10 HRC THOP1 NFAT5 MCF2L2 RANBP3 IFRD2 SNRK COL11A1 ACTR5 ADGRB2 CRACD TECPR2 SLC67A1 KCNJ5 TRO OR51B5 CHAF1A KMT2D ALG11 ZNF774 SCN1A WDR87 CAPN13 VTI1A SIRPA LHX8 NEURL1 P3H4 PLVAP RCBTB1 DEUP1 ADGRV1 SAMD9L PDZD4 PLXNA2 PCDH7 XKR4 WDR64 MYO1D TBL1X PBXIP1 MARCHF3 SON VIRMA CAVIN2 ZNF292 CD86 OFD1 MAGEB3 CSNK2A1 CRACDL DUOX2 TSPAN16 PPM1F AHNAK PTPRD ECE2 PBX3 RAB3IP MINAR1 OR3A3 SETD1A MYH1 ZNF486 SPEG PLXNB1 FAM135B PRKCG SIAH2 KCNK18 RASSF4 UNC5D ACCS HS2ST1 KIAA1210 SCMH1 BRINP1 COL4A2 RNPS1 NDRG4 PERM1 ACRBP TAS1R1 TMEM59 LZTR1 SHB TET2 RTKN TEX9 NACA WDR27 BRPF3 VGLL3 INHA ABHD16A SMAD3 CYP2C19 TBC1D14 RNF133 KRTAP24-1 PPIC ZNF211 FANCM MARF1 NUP210L HDDC2 ARHGEF7 PRR4 ARL5C MEPCE IGSF22 MAN2C1 MYH13 ATOSA SEC22C FAM227B EPB41L3 CEP85 ADGRB1 ATP9A NSD1 DBR1 NOX5 GTF2H4 TEKTL1 NPTX2 SPECC1L SH2D3C RPS14 GMDS ARHGAP9 B2M KLHL30 ACSL3 PIWIL3 CAMSAP3 WFDC2 CHRNA5 MYRFL PPP6R1 AFF4 DNAI2 DMD FGF12 GGCX STAB2 ICE2 CKM SELP MAST2 KCNQ3 CRAMP1 CDH13 SLC24A1 CAV3 GNLY GPR15 ZNF746 MAP3K13 CABLES1 TM4SF20 LRP4 COL9A1 OTX2 ZNF57 AMPD2 DNHD1 GGA3 CLINT1 PROX1 SCGB2A2 ZNF408 KLF6 XKR7 MMP19 PABPC1L RYR2 STK10 GARIN4 HNRNPR ZNF484 FAM120C OSBP ANKRD11 MUC4 NPEPL1 TRAF3 ITGA7 CDH9 LRRTM1 ELAC2 FNDC3A MRPL24 CDHR2 PLXNA4 USH2A PHF13 GRM1 ZNF280D CPS1 COL9A2 GLP2R SMCR8 SEPTIN3 NUDCD1 TPM2 WDR77 OR2M4 MYOF GLP1R ADGRG5 CENPM WWC3 ADGRA1 RIOX2 P2RX3 OR2W3 CTSG SHISA9 TMC7 HEXB BIRC6 SUCNR1 CACNA1I
Column: Table_3.XLSX-C1904974-Unnamed_1
Caption: the variant compared between tumor samples and WBC samples were kept for further analysis (**Supplementary Table 3**)  Click here for additional data file

Genes (55): ABI1 ATR CYFIP1 GAB2 FCHO2 FAM133B BTBD8 SLC12A8 BFSP1 CSE1L SAMD14 MAST3 APTX MYO3A TBX18 ZSCAN20 RB1 COL25A1 ANKS1A ELP3 ATRIP CDYL ADAMTS12 WDR35 TP53 IRF3 BPTF ATXN2L EYA1 EPHA7 ZNF852 CNTRL DIP2C C5 EGFR BCL2L15 FAT4 LARP4 PLA2G7 RASSF2 ZEB1 GOSR1 CXADR FBN1 AGBL1 RBFOX1 PZP SPATA45 PER3 ASB16 SATB2 OR1J1 UNC5D DBN1 MSH6
Column: Table_3.XLSX-C1904975-Unnamed_1
Caption: the variant compared between tumor samples and WBC samples were kept for further analysis (**Supplementary Table 3**)  Click here for additional data file

Genes (112): TTBK1 BFSP1 SLC5A10 RFX5 PON1 PROM2 TTYH2 OR2M7 EGFR MID1 TARBP2 EFHB PCDHB12 TBL1X IL11RA IL12RB2 PPP6R3 MYRFL KNDC1 KPRP IRF7 DMD FAM20C ZNF444 RSPRY1 F13A1 SLC23A3 NUP214 MAP2 ASB5 RALGPS2 TNC HUWE1 ZNF804A USP28 ADRA1B ATP10D RRAGB USP21 EPX EFS GABPB1 DICER1 DNMBP ADGRF5 FTSJ1 HMBOX1 AK5 RASSF2 QPCTL POMGNT2 SMAD4 MELK ZNF764 AHNAK2 TSR1 TMEM255A FZD6 CASK EID2B TMF1 TP53 ARHGAP32 TDRD9 SIRPB2 SCARF2 NPY1R KRTAP10-3 GUK1 MNS1 LYST GPR61 ENPP4 ZNF41 CYP2J2 CLEC3B DSC3 NCAM1 GPR150 RPRD2 SATB2 ARHGEF39 SH3PXD2B CRAMP1 NXPE3 HLA-DMB TCHHL1 PITX1 GRXCR1 LVRN GPR17 PTPRD CLIC4 GSPT1 ARHGAP4 TCAIM ARHGAP26 VPS13D KLHL1 NHSL2 ZNF358 SLC4A1 SLC7A9 IMPG2 MTCL2 BACH1 CSMD3 PKD2L1 TENM1 CFAP58 SLC25A1 BPHL
Column: Table_3.XLSX-C1904978-Unnamed_1
Caption: the variant compared between tumor samples and WBC samples were kept for further analysis (**Supplementary Table 3**)  Click here for additional data file

Genes (164): COL6A6 RRP12 BCAN VANGL2 ANKS6 ZNF292 KCNH7 LPP SYNJ1 MDC1 CPLANE1 SRPRB GSDMD AP5B1 ILF2 C1orf116 CCDC39 JADE2 CEP170 CNGA4 DNAJC12 EGFLAM ACTL7B EPHX3 SGCE TTN ACTL9 FAM169A PCDHGA7 VIT CD248 SERPINA12 ARHGAP6 BPHL LRBA MICAL2 AMBRA1 HJURP CEP192 PRUNE2 CD9 MYLK AK1 SMYD3 DOCK9 ZNF235 TMEM196 KMT2D DEDD2 PLXDC2 CCDC7 OR2L13 OR3A2 UGT3A1 KCNT1 AP3S1 MEN1 OR51B4 RASAL2 GAL3ST1 NLRP12 RTKN2 OR5AN1 C3AR1 ARHGEF12 SCGB1D1 FAM222A UNC5D RPL26L1 SEL1L2 CADM3 NMRAL1 IL5RA CCNB3 UNC79 APBA2 CSMD3 ZNF804A FFAR1 PPFIA2 SEMA3A OR8D4 SLITRK3 TP53 EIF4G3 LEF1 KLHDC1 ABCA13 NOTCH1 CTNNA2 FAM178B SYCE2 ADCY7 KALRN ARID1A U2SURP LGALS4 HOXA2 TRIM42 ACCSL ZNF493 AWAT2 PLXNA4 DIP2A PCBP4 TASP1 MBD5 PRDM13 ASPM SLITRK2 IRS1 HSD3B7 GPATCH8 ME2 CFTR GFRAL SPAG16 NDST1 ENPP1 EPHA4 CGNL1 RFX6 F2RL2 GOLIM4 OLAH NTRK3 BEND4 KCNH5 MAP1LC3B PRKAB2 RPS6KA6 SULT1C3 PIP5K1A CASZ1 ZNF132 DCLRE1C TMPRSS5 GIT1 RAX2 FBXO30 LCE1F OR51B5 CFAP54 UCMA PDE10A ZNF775 MUC3A ABCC11 OR5J2 RYR3 PCDHB11 SOX17 SLC43A3 DCAF13 ZNF696 ZBTB16 TPRG1 PREX1 SACK1H TGM6 USH2A VEZF1 FAM184B OTUD7B
Column: Table_3.XLSX-C1904989-Unnamed_1; Table_3.XLSX-C1904989-Unnamed_12
Caption: the variant compared between tumor samples and WBC samples were kept for further analysis (**Supplementary Table 3**)  Click here for additional data file

Genes (203): SUCLG2 ENTPD6 SVEP1 FER1L6 GSTM3 OTOF CNTNAP5 CCKAR STK31 ZNF480 BARHL2 ZBP1 HOXD1 SH3D19 POT1 ZSWIM9 MYH3 AMER2 POP4 NR2C1 NPLOC4 KCNT2 PEG3 CSN2 ZMYM4 FSIP2 REG3A PTPRN2 ORC1 DNAH7 ZNF235 ZNF451 ACTL8 TUBGCP5 HECTD4 FRAS1 ALG12 ADGRD1 BLTP1 SPZ1 ALPK2 PCDHB16 TP53 RFX4 ADGRG4 SAMD9 EGFR GAB3 OR5D18 SCAND3 CALCRL NELL1 PGF ABCF3 GUCY1A2 PRKD2 RUFY4 CHRNA1 MMRN2 ZC3H7B NANOS1 PKNOX2 IKZF3 PTBP2 VPS50 FAM135B GPR22 NCKAP5 WDFY4 SIGLEC8 GALNT14 CUX2 IL5RA CNTN3 GPR139 CALN1 NLRP13 CHRM3 ZNF436 NAV3 MAGI2 KIF2A SLC35A4 GCNT1 ALK HDAC5 PPP4R4 NRXN1 MACROD2 CDKN1A HAS2 PELP1 GNAS ABCB4 PRKN ZNF875 CIAPIN1 NPC1L1 SNAP25 GGT7 MGA DNAH9 RNF112 SHISA3 PACS1 ABCA9 IRF3 OR56A4 NID2 SREBF2 MAMLD1 PRRT4 ADAMTS12 MYO1B OVCH1 CFAP77 FAM171A2 TNS3 NBAS LRP1B SCN5A MERTK ITPK1 FANCM FZD10 PZP MYO1D TRMT2B MARCHF11 UPK3A VCAN LIME1 SGSH DCTN1 KRTAP5-5 REDIC1 GPR101 OR4K13 CDH1 PASK PER1 CCDC172 ARAP1 JAG1 MED17 OOSP2 TTC5 GART TXNDC16 SPEG PTPN14 DSP ARHGEF12 GPR55 CAD ELOVL6 LRRIQ4 LRRCC1 VPS45 VPS13B DOP1A RP1L1 HRC RBM26 WDR17 BASP1 ATP10B NR0B1 ZSCAN29 CHM BSCL2 ESPL1 ZNF804B DNAJC13 IGFN1 FAM184B TEPSIN ST6GAL2 MAGEC3 RDX PRSS58 CLEC5A UNC80 PRR14L IPO9 INPP5J PRDM2 LRRTM3 ZIM3 RBL1 MAP2K7 FBXL13 ZNF831 KRT79 IGFBP2 CFAP58 SACK1H ZNF551 ADGRB3 DNAH1 HOXD11 WDHD1 ZNF20
Column: Table_3.XLSX-C1904992-Unnamed_1
Caption: the variant compared between tumor samples and WBC samples were kept for further analysis (**Supplementary Table 3**)  Click here for additional data file

Paper: PMC8488217
